Paper: PMC3229106
Source: Rummagene, which extracts columns of genes from supplementary tables. Genes are given as human symbols even where the study used another organism, and not in the table's order.

Column: gmb-34-1-546.nxml--Gene_rs
Genes (10): EPHX1 GSTM1 MGMT CYP1A1 CYP2E1 XRCC1 CCND1 GSTT1 TP53 ERCC2
